Source: Rummagene, which extracts columns of genes from supplementary tables. Genes are given as human symbols even where the study used another organism, and not in the table's order.

Genes (12): ACTB, CNBP, CTBP2, EEF2, EIF4H, GAPDH, NCBP3, PTPRA, RRAGA, SDHA, SRP68, YWHAZ
Column: 12864_2020_6912_MOESM2_ESM.xlsx-1_ComprFinder_example-Unnamed_1; 12864_2020_6912_MOESM2_ESM.xlsx-1_ComprFinder_example-Unnamed_13; 12864_2020_6912_MOESM2_ESM.xlsx-1_ComprFinder_example-Unnamed_25; 12864_2020_6912_MOESM2_ESM.xlsx-1_ComprFinder_example-Unnamed_28; 12864_2020_Article_6912.nxml--Gene_name; and 5 more
Caption: We provide a ComprFinder algorithm tool (Additional file **2**)  Additional file 2. Downloadable Excel file with the ComprFinder algorithm

Genes (9): CNBP, CTBP2, EEF2, EIF4H, GAPDH, NCBP3, PTPRA, SRP68, YWHAZ
Column: 12864_2020_Article_6912.nxml--Type
Caption: to obtain a comprehensive score that was used to rank the potential HKGs (Table **5**)  Comprehensive rankings calculated using the ComprFinder methodScoreNCBP3SDHAPTPRAEEF2EIF4HSRP68CTBP2YWHAZRRAGAGAPDHCNBPACTB

Paper: PMC7368715
